Paper: PMC2872119
Source: Rummagene, which extracts columns of genes from supplementary tables. Genes are given as human symbols even where the study used another organism, and not in the table's order.

Column: v1.xml-Table_1-Transcript
Genes (6): HPRT1, LDHB, MT-CO1, MT-ND1, SLC25A5, TPI1
